Source: Rummagene, which extracts columns of genes from supplementary tables. Genes are given as human symbols even where the study used another organism, and not in the table's order.

Genes (5): CD24 CD44 GAPDH POU5F1 PROM1
Column: ijo-48-06-2277.nxml--Gene
Caption: reactions and 30 cycling conditions (GeneAmp PCR System 9700, Applied Biosystems, USA) with primers (**Table I**)  Primers used in RT-PCR analysisCD24CD44CD133LuciferaseGAPDHOCT4Nanog

Paper: PMC4864145
